Source: Rummagene, which extracts columns of genes from supplementary tables. Genes are given as human symbols even where the study used another organism, and not in the table's order.

Genes (507): ABCB1, ABI3, ABI3BP, ACAP1, ACKR1, ACSL5, ADA2, ADAM19, ADAM28, ADAMDEC1, ADGRG5, ADM, ADORA2A, ADRB2, AIM2, AKIP1, AKNA, ALOX5, AOAH, APBB1IP, APOBEC3C, APOBEC3G, APOL3, ARHGAP15, ARHGAP25, ARHGAP30, ARHGAP4, ARHGAP45, ARHGAP9, ARHGDIB, ARHGEF1, ARHGEF6, ARID3B, ARRB2, ASPHD2, ATP2A3, ATP8A1, BANK1, BATF, BCL11B, BIN2, BIRC3, BLK, BLNK, BNIP3, BTG2, BTK, BTN2A2, BTN3A1, BTN3A2, BTN3A3, C11orf21, C16orf54, C1orf162, CARD11, CARD8, CASP1, CASP10, CBX7, CCDC69, CCDC88B, CCDC88C, CCL19, CCL4, CCL5, CCR2, CCR5, CCR7, CD19, CD1D, CD1E, CD2, CD247, CD27, CD28, CD300LF, CD37, CD38, CD3D, CD3E, CD3G, CD4, CD40, CD48, CD5, CD52, CD53, CD6, CD69, CD7, CD72, CD79A, CD79B, CD83, CD84, CD8A, CD96, CELF2, CFLAR, CHST12, CIITA, CLDN12, CLEC10A, CLIC2, CLIC5, CORO1A, CPNE5, CR2, CSF1R, CSF2RA, CSF2RB, CST7, CTLA4, CTSH, CTSW, CXCL13, CXCL9, CXCR3, CXCR5, CXCR6, CYFIP2, CYLD, CYSLTR1, CYTIP, DDIT4, DEF6, DENND1C, DENND2D, DGKA, DGLUCY, DOCK10, DOCK2, DOCK8, DOK2, DOK3, DPEP2, DUSP5, EFHD2, ELMO1, EMP3, ENPP2, ENTPD1, EOMES, EPB41, EPSTI1, EVI2B, EVL, FAM117A, FAM78A, FBXL2, FCHO1, FCHSD2, FCMR, FCN1, FCRL3, FERMT3, FGD2, FGD3, FGL2, FGR, FKBP7, FLI1, FMNL1, FMNL3, FNBP1, FYB1, FYN, GAB3, GAPT, GBE1, GBP2, GBP4, GBP5, GIMAP1, GIMAP2, GIMAP4, GIMAP5, GIMAP6, GIMAP7, GIMAP8, GJB2, GLCCI1, GMFG, GMIP, GNG2, GNLY, GPR171, GPR18, GPR183, GPR65, GPSM3, GZMA, GZMB, GZMH, GZMK, HCLS1, HCST, HHEX, HLA-A, HLA-DMA, HLA-DMB, HLA-DOA, HLA-DOB, HLA-DPB1, HLA-DRA, HLA-E, HLA-F, HOMER1, HSH2D, HVCN1, ICAM2, ICAM3, IFFO1, IGFLR1, IGK, IGSF6, IKZF1, IL10RA, IL12RB1, IL15RA, IL16, IL18BP, IL21R, IL2RB, IL2RG, IL7R, INPP5D, INTU, IPCEF1, IQGAP2, IRAG2, IRF1, IRF4, IRF7, IRF8, ISG20, ITGA4, ITGAL, ITGAX, ITGB2, ITGB7, ITK, ITM2A, ITSN2, JADE2, JAK3, JAML, JCHAIN, KCNAB2, KIF21B, KLF2, KLHL6, KLRB1, KLRC1, KLRG1, KLRK1, LAG3, LAIR1, LAT, LAT2, LAX1, LCK, LCP1, LCP2, LGALS2, LILRA4, LILRA6, LILRB1, LILRB4, LIMD2, LPXN, LSP1, LST1, LTB, LY86, LY9, MAL, MAN2B1, MAP3K14, MAP4K1, MAST3, MATCAP2, MATK, MCOLN2, MEI1, MFNG, MLKL, MOB3A, MPEG1, MS4A1, MS4A6A, MX2, MYO1F, MYO1G, N4BP2L1, NAAA, NBEAL2, NCF1, NCF4, NCKAP1L, NCOR2, NELL2, NFATC2, NFKBID, NIBAN3, NKG7, NLRC3, NLRC5, NLRP1, NR1H3, NRROS, NUP210, P2RX1, P2RX5, P2RY10, P2RY13, P2RY8, P4HA1, PAG1, PAPLN, PARP12, PARP8, PARVG, PASK, PATL2, PCDHB10, PCDHB11, PCDHB3, PCED1B, PFKFB4, PHTF2, PIK3CD, PIK3IP1, PIK3R5, PIM2, PIP4K2A, PLA1A, PLA2G2D, PLAAT4, PLAC8, PLCB2, PLCL2, PLEKHO1, PLEKHO2, PLOD1, POU2AF1, PPFIA4, PPIL4, PPM1M, PPP1R16B, PPP1R18, PPP2R5C, PPP6R1, PRDM1, PREX1, PRF1, PRKCB, PRKCH, PRKCQ, PSMB10, PSMB9, PSTPIP1, PTGDS, PTGER4, PTK2B, PTPN22, PTPN6, PTPN7, PTPRC, PTPRCAP, PVRIG, PYHIN1, RAC2, RAMP3, RASA4, RASGRP1, RASGRP2, RASSF2, RASSF5, RCSD1, RFTN1, RGL1, RGS19, RHOF, RHOH, RIPOR2, RNASE6, RNF24, RPS6KA5, RTN1, RUBCNL, S1PR1, S1PR4, SAMD3, SAMHD1, SAMSN1, SASH3, SCML4, SELL, SELP, SELPLG, SEMA4D, SERPINB9, SETDB2, SH2B3, SH2D1A, SH2D3C, SIDT1, SIPA1, SIT1, SKAP1, SLA, SLA2, SLAMF1, SLAMF6, SLAMF7, SLAMF8, SLC7A7, SLC9A9, SMAP2, SORL1, SP100, SP110, SP140, SPATA13, SPI1, SPIB, SPOCK2, ST3GAL5, ST8SIA4, STAMBPL1, STAP1, STARD5, STAT1, STAT4, STK10, STK4, SUSD3, SYNE1, SYNE3, TAGAP, TBC1D10C, TBC1D2B, TBX21, TCEAL9, TCIRG1, TCL1A, TENT5C, TESPA1, TFEC, TGFB1, THEMIS2, TIGIT, TLCD3A, TLR7, TLR8, TMEM119, TMEM140, TMEM176A, TMEM176B, TMEM229B, TMEM273, TMEM45A, TNFAIP3, TNFAIP8, TNFRSF14, TNFRSF17, TNFRSF1B, TNFRSF9, TNFSF14, TNIP1, TRA, TRADD, TRAF1, TRAF3, TRAF3IP3, TRAF5, TRANK1, TRIM22, TRIM34, TRPV2, TUSC3, UBA7, UBASH3A, UBD, UCP2, VAMP1, VAV1, VEGFA, VLDLR, VNN2, VPREB3, VPS13C, VSIR, WAS, WDFY4, WIPF1, XBP1, XCL1, XCL2, XPC, YIPF6, ZAP70, ZBED2, ZBP1, ZNF683, ZNF831
Column: 1476-4598-10-86-S10.XLS-Table_S8A-Unnamed_1
Caption: genes. Most of them (n = 506) were overexpressed in "Immune-High" samples (Additional file **10**)  Additional file 10Table S8: Genes differentially expressed between the "Immune-High" and "Immune-Low" basal tumor subgroups in the IPC set. (A) Summary of the 532 genes differentially expressed (Student's t-test). (B) Canonical pathways associated with the genes overexpressed in "Immune-High" tumors in the IPC set  Click here for file

Genes (650): AAK1, ABI1, ABL1, ABL2, ACAD10, ACVR1, ACVR1B, ACVR1C, ACVR2A, ACVR2B, ACVRL1, ADAM9, ADCK1, ADCK2, ADCK5, ADK, ADRA1A, ADRB2, AK1, AK2, AK3, AK5, AK9, AKAP1, AKAP11, AKAP13, AKAP5, AKAP7, AKAP8, AKT1, AKT2, AKT3, ALDH18A1, ALK, ALPK2, ALPK3, APPL1, ARAF, ARL4C, ATM, ATR, AURKA, AURKB, AURKC, AVPR1B, AXL, AZU1, BCKDK, BCR, BDKRB2, BLK, BLNK, BMP2K, BMPR1A, BMPR1B, BMPR2, BMX, BRAF, BRD2, BRSK1, BRSK2, BTK, BUB1, BUB1B, CALM3, CAMK1, CAMK1D, CAMK2B, CAMK2D, CAMK2G, CAMKK1, CAMKK2, CAMKV, CARD10, CARD14, CASK, CCL2, CCL4, CD3E, CD4, CD7, CDADC1, CDC42BPA, CDC42BPB, CDC42SE2, CDC7, CDK10, CDK11A, CDK11B, CDK12, CDK13, CDK14, CDK16, CDK17, CDK18, CDK2, CDK20, CDK3, CDK4, CDK5, CDK5R1, CDK5R2, CDK5RAP1, CDK5RAP3, CDK6, CDK7, CDK8, CDK9, CDKL3, CDKN1A, CDKN1B, CDKN1C, CDKN2B, CDKN2C, CDKN2D, CDKN3, CERK, CERT1, CHEK1, CHEK2, CHKA, CHKB, CHUK, CILK1, CIT, CKB, CKM, CKMT1B, CKMT2, CKS1B, CKS2, CLK1, CLK2, CLK3, CLK4, CMPK1, CNKSR1, COPB2, COQ8B, CRKL, CSF1R, CSK, CSNK1A1, CSNK1D, CSNK1E, CSNK1G1, CSNK1G2, CSNK1G3, CSNK2A1, CSNK2A2, CSNK2B, CXCL10, DAPK1, DAPK2, DAPK3, DBF4, DCK, DCLK1, DCLK2, DDR1, DDR2, DGKA, DGKD, DGKQ, DGKZ, DGUOK, DLG1, DLG3, DLG4, DMPK, DNAJC3, DOK1, DTYMK, DUSP1, DUSP10, DUSP2, DUSP22, DUSP4, DUSP5, DUSP6, DUSP8, DYRK1A, DYRK1B, DYRK2, DYRK3, DYRK4, EDN2, EEF2K, EGFR, EIF2AK2, EIF2AK3, EIF2AK4, ELP1, EPHA1, EPHA2, EPHA3, EPHA4, EPHA7, EPHA8, EPHB1, EPHB2, EPHB3, EPHB4, EPHB6, ERBB2, ERBB3, ERBB4, ERN1, EVI5L, EXOSC10, FASTK, FCSK, FER, FES, FGFR1, FGFR2, FGFR4, FGR, FLT1, FLT3, FLT4, FN3KRP, FXN, FYB1, FYN, GAK, GALK1, GALK2, GFRA2, GK, GMFB, GMFG, GNE, GRK2, GRK3, GRK5, GRK6, GSK3A, GSK3B, GTF2H1, GUK1, HASPIN, HCK, HIPK1, HIPK2, HIPK3, HK1, HK2, HK3, HSPB8, HUNK, IGF1R, IKBKB, IKBKE, ILK, ILKAP, INSR, IP6K1, IP6K2, IP6K3, IPPK, IRAK1, IRAK2, IRAK3, IRS1, ITGB1BP1, ITK, ITPK1, ITPKB, ITPKC, JAK1, JAK2, JAK3, KALRN, KDR, KHK, KIF13B, KIT, KSR2, LAMTOR3, LATS2, LCK, LCP2, LIMK1, LIMK2, LMTK1, LMTK3, LTK, LYN, MAGI3, MAK, MALT1, MAP2K1, MAP2K2, MAP2K3, MAP2K4, MAP2K5, MAP2K6, MAP2K7, MAP3K1, MAP3K10, MAP3K11, MAP3K12, MAP3K13, MAP3K14, MAP3K2, MAP3K20, MAP3K3, MAP3K4, MAP3K5, MAP3K6, MAP3K7, MAP3K8, MAP3K9, MAP4K1, MAP4K2, MAP4K3, MAP4K4, MAP4K5, MAPK1, MAPK10, MAPK11, MAPK12, MAPK13, MAPK14, MAPK3, MAPK6, MAPK7, MAPK8, MAPK8IP1, MAPK8IP2, MAPK8IP3, MAPK9, MAPKAPK2, MAPKAPK3, MAPKAPK5, MARCHF4, MARK1, MARK2, MARK3, MARK4, MAST2, MAST3, MATK, MBIP, MECOM, MELK, MERTK, MET, MINK1, MKNK1, MKNK2, MLKL, MPP1, MPP2, MPP3, MPZL1, MRC2, MST1R, MTOR, MVD, MVK, MYLK, MYLK2, MYO3B, NAGK, NBEA, NEK1, NEK11, NEK2, NEK3, NEK4, NEK6, NEK7, NEK8, NEK9, NLK, NME1, NME2, NME3, NME4, NME5, NME6, NME7, NPR1, NPR2, NRBP1, NRBP2, NTRK2, NTRK3, NUAK1, NUBP1, OBSCN, OSR1, PACSIN1, PAK1, PAK2, PAK3, PAK4, PAK5, PAK6, PANK1, PANK3, PANK4, PAPSS1, PAPSS2, PASK, PBK, PCK1, PCK2, PDGFRA, PDGFRB, PDIK1L, PDK1, PDK2, PDK3, PDK4, PDLIM5, PDPK1, PDXK, PFKFB1, PFKFB2, PFKFB3, PFKFB4, PFKL, PFKM, PFKP, PGK1, PHKA1, PHKA2, PHKG1, PHKG2, PI4K2A, PI4K2B, PI4KA, PI4KB, PICK1, PIK3C2A, PIK3C2B, PIK3C2G, PIK3CA, PIK3CB, PIK3R2, PIK3R3, PIK3R4, PIM1, PIM2, PINK1, PIP4K2A, PIP4K2B, PIP4K2C, PIP5K1A, PKIA, PKIB, PKM, PKMYT1, PKN1, PKN2, PKN3, PLK1, PLK2, PLK4, PMVK, PNKP, PPP1R1B, PPP2CA, PPP2CB, PPP4C, PRAG1, PRDX1, PRKAA1, PRKAA2, PRKACA, PRKACB, PRKAG1, PRKAG3, PRKAR1A, PRKAR2A, PRKAR2B, PRKCA, PRKCB, PRKCD, PRKCE, PRKCH, PRKCI, PRKCQ, PRKCSH, PRKCZ, PRKD1, PRKD2, PRKD3, PRKDC, PRKG1, PRKRA, PRKX, PRP4K, PRPS1, PRPS2, PRPSAP1, PRPSAP2, PSKH1, PTK2, PTK2B, PTK6, PTK7, PTPRG, PTPRJ, PTPRT, PXK, RAC1, RAF1, RAPGEF4, RASGRF2, RBKS, RET, RIOK1, RIOK3, RIPK1, RIPK2, RIPK3, RIPK4, RNASEL, ROCK1, ROCK2, ROR1, ROR2, RP2, RPRD1A, RPS6KA1, RPS6KA2, RPS6KA3, RPS6KA4, RPS6KA5, RPS6KB1, RPS6KB2, RPS6KC1, RPS6KL1, RYK, SCYL1, SCYL3, SEPHS1, SGK1, SGK2, SGK3, SHC1, SHPK, SIK2, SKAP1, SLK, SMAD6, SMG1, SNRK, SOCS1, SOCS5, SPA17, SPEG, SPHK1, SPHK2, SQSTM1, SRC, SRPK1, SRPK2, SRPK3, STK10, STK11, STK16, STK17A, STK17B, STK24, STK25, STK3, STK32B, STK32C, STK35, STK36, STK38, STK38L, STK39, STK4, STK40, STRADA, STRADB, STYK1, SYK, TAF1, TAOK1, TAOK2, TAOK3, TBK1, TEK, TESK1, TESK2, TEX14, TGFBR1, TGFBR2, TIE1, TJP2, TK1, TK2, TKFC, TLK1, TLK2, TLR1, TLR3, TLR4, TNFRSF10A, TNIK, TNK1, TNK2, TP53RK, TPK1, TRAT1, TRIB1, TRIB2, TRIB3, TRIM27, TRIO, TRPM6, TRPM7, TSSK3, TTBK1, TTBK2, TTK, TTN, TWF1, TWF2, TYK2, TYRO3, UCK1, UCK2, UCKL1, UGP2, UHMK1, ULK1, ULK2, ULK3, VRK1, VRK2, VRK3, WEE1, WHR1, WIF1, WNK1, WNK2, WNK3, WNK4, YES1, YWHAH, YWHAQ, ZAP70
Column: 1476-4598-10-86-S3.XLS-Table_S2-Unnamed_1
Caption: 771 kinase and kinase-interacting genes, based on an update of the initial kinome description [9,1**3**]  Additional file 3Table S2: List of 661 kinase and kinase-related genes analyzed  Click here for file

Genes (68): ABI1, ADAM9, ADK, AURKB, BLK, BTK, BUB1, BUB1B, CASK, CCL4, CD3E, CD4, CD7, CDK8, CDKN3, CHEK1, CKS1B, CKS2, DBF4, DLG1, FGR, FXN, FYB1, FYN, GALK2, GMFG, ITK, JAK3, LCK, LCP2, MAP4K1, MAP4K5, MAPKAPK5, MELK, MLKL, MPZL1, NEK2, PAK2, PBK, PGK1, PIK3CA, PIM2, PIP4K2A, PLK1, PLK4, PRKCB, PRKCH, PRKCQ, PRKDC, PRP4K, PTK2B, RIOK3, ROCK1, RPRD1A, RPS6KA3, RYK, STK10, SYK, TGFBR2, TK1, TLK1, TLK2, TRAT1, TTK, TTN, UCK2, WEE1, ZAP70
Column: 1476-4598-10-86-S5.XLS-Table_S4-Unnamed_0
Caption: set for identifying a prognostic kinase GES from the 661-gene list. Supervised analysis identified **5**  Additional file 5Table S4: Description of the three genes clusters identified with QT clustering  Click here for file

Paper: PMC3156788
